Paper: PMC12736837
Gene lists read by software from the paper's tables and supplementary files (Rummagene). Names were converted to human gene symbols, whatever the organism studied; row order is not kept.

Column: sensors-25-07456.nxml-Table_2-Subjects_Number; sensors-25-07456.nxml-Table_3-Subjects_Number; sensors-25-07456.nxml-Table_4-Subject_Number; sensors-25-07456.nxml-Table_8-Subjects_Number
Genes (19): HTR1E, RPS28, RPS24, RPS5, RPS18, RPS15, RPS29, RPS21, RPS25, RPS13, RPS16, PSMD1, RPS17, RPS19, RPS27, RPS26, RPS20, RPS23, FAU
